Paper: PMC5726267
Gene lists read by software from the paper's tables and supplementary files (Rummagene). Names were converted to human gene symbols, whatever the organism studied; row order is not kept.

Column: v1.xml-Table_1-Marker
Genes (16): THY1 CD109 FZD9 ANPEP CD44 NT5E ITGB1 ALCAM CDCP1 MCAM CD34 MME CSPG4 SEMA7A ERBB2 CD164
